Paper: PMC3441499
Source: Rummagene, which extracts columns of genes from supplementary tables. Genes are given as human symbols even where the study used another organism, and not in the table's order.

Column: pone.0044882.s005.docx-0-Gene_symbol
Caption: proteins that are present in at least 3 GTPase subfamily networks are listed in **Table S4**  Interactions of proteins present in multiple small GTPase networks. (DOCX)  Click here for additional data file
Genes (6): CAV1, INSR, MTNR1A, PDE6D, PLD1, PPP2CA

Column: pone.0044882.s004.docx-0-Table_S3_Proteins_present_in_multiple_small_GTPase_networks_2
Caption: of how their individual signaling routes may intersect. Eighty-four proteins were identified in total (**Table S3**)  Proteins present in multiple small GTPase networks. (DOCX)  Click here for additional data file
Genes (32): ACTB, AGTR1, AKT1, AP1G1, AR, ARHGAP21, ASAP2, CALM1, CAV1, CDC42, EXOC5, EZR, GDI1, HGS, HSPA1A, INSR, MTNR1A, NME1, OCRL, PDE6D, PLD1, PPP2CA, PPP2R2B, PTPN1, RAB11FIP3, RAB8B, RABAC1, RIN1, TBC1D3F, TSC2, TUBA1A, TUBA4A

Column: pone.0044882.s003.docx-0-Table_S2_Proteins_in_the_small_GTPases_network
Caption: described here is comprised of 778 nodes (proteins) and 1943 degrees (interactions); (Fig. 1D, **Table S2**)  Proteins in the small GTPases network. (DOCX)  Click here for additional data file
Genes (731): ABI2, ABL2, ACTA1, ACTB, ACTR3, AFDN, AGER, AGO4, AGTR1, AHSG, AKAP13, AKT1, AKT2, ALK, ALS2CL, ANKFY1, ANKRD11, ANXA2, AP1B1, AP1G1, AP1G2, AP3D1, AP3S2, AP4E1, AP4M1, APBB1IP, APPL1, APPL2, AR, ARAF, ARF3, ARF4, ARF5, ARFGAP1, ARFIP1, ARFIP2, ARFRP1, ARHGAP1, ARHGAP10, ARHGAP15, ARHGAP17, ARHGAP21, ARHGAP24, ARHGAP26, ARHGAP27, ARHGAP29, ARHGAP31, ARHGAP32, ARHGAP33, ARHGAP35, ARHGAP4, ARHGAP44, ARHGAP5, ARHGAP8, ARHGDIA, ARHGDIB, ARHGDIG, ARHGEF1, ARHGEF11, ARHGEF12, ARHGEF18, ARHGEF19, ARHGEF2, ARHGEF25, ARHGEF28, ARHGEF3, ARHGEF4, ARHGEF5, ARHGEF6, ARHGEF7, ARL1, ARL11, ARL16, ARL2, ARL2BP, ARL3, ARL4A, ARL5A, ARL6, ARL6IP1, ARL6IP4, ARL6IP5, ARL6IP6, ASAP1, ASAP2, ASAP3, ATL2, ATP6V0C, ATP6V1C1, BABAM1, BAIAP2, BBS1, BCL2, BCL3, BCR, BICD1, BICD2, BID, BIN1, BIRC6, BLZF1, BMX, BNIP2, BNIPL, BRAF, BRAP, BRD10, BSN, BSND, BTF3, C2, CACNB1, CACNB2, CACNB4, CALM1, CAMK2G, CAPN1, CASK, CASP10, CASP3, CASP7, CASP8, CAV1, CBX1, CBX3, CBX5, CD2AP, CDC25A, CDC25B, CDC25C, CDC42, CDC42BPA, CDC42BPG, CDC42EP1, CDC42EP2, CDC42EP3, CDC42EP4, CDC42EP5, CDC42SE1, CDC42SE2, CDH1, CDH2, CDK1, CFAP36, CHM, CHML, CHMP6, CHN1, CHN2, CHRM3, CIB1, CIT, CLIP1, CNKSR1, CNKSR2, CNTNAP1, COPB1, COPG2, CREB3L2, CRMP1, CSE1L, CSNK2A1, CSPG4, CTNNB1, CUL1, CYBB, CYFIP1, CYTH1, D2HGDH, DAAM1, DCTN1, DEF6, DGKQ, DGKZ, DIAPH1, DIAPH2, DIRAS2, DMPK, DMXL2, DOCK1, DOCK10, DOCK7, DOCK8, DOCK9, DPYSL2, DSTYK, DTNBP1, DUT, DVL1, DVL2, DYNC1LI1, DYNLL1, EEA1, EGFR, EIF1B, EIF2AK2, EIF6, ELMO1, ELMO3, ELOA, EP300, EPB42, EPHB2, ERAS, ERBIN, ERC1, ERRFI1, EXOC1, EXOC2, EXOC3, EXOC4, EXOC5, EXOC6B, EXOC7, EXOC8, EXPH5, EZR, FADD, FAF1, FAS, FASLG, FBN1, FBXO42, FGD1, FHOD1, FLNA, FMNL1, FNBP1, FNBP1L, FNTA, FNTB, FOXC1, FRK, FRS2, FRS3, FYN, GABARAPL2, GAPDH, GARIN6, GCC1, GCC2, GCH1, GDI1, GDI2, GEM, GGA1, GGA2, GGA3, GMIP, GNA12, GNAI1, GNAI2, GNB1, GOLGA1, GOLGA2, GOLGA4, GOLGA5, GOPC, GORASP2, GOSR1, GOSR2, GPSM2, GRB10, GRB14, GRB2, GRB7, GZMB, HACD3, HDAC1, HGF, HGS, HNF1A, HPS4, HRAS, HSPA1A, ICMT, ID3, IFNGR1, IKBKG, IKZF3, IL1RAP, IL3, INSR, IPO11, IPO5, IPO7, IQGAP1, IQGAP2, IRAK1, IRAK2, ITGB1, ITPR1, ITSN1, ITSN2, JUP, KALRN, KCNA2, KCTD10, KDELR1, KDM5B, KIF20A, KIF23, KIF3B, KPNA2, KPNA4, KPNA6, KPTN, KRAS, KRIT1, KRT28, KRT81, KTN1, LATS1, LCK, LGALS1, LRPAP1, MAGI1, MAP1A, MAP2K1, MAP3K10, MAP3K11, MAP3K4, MAP4K2, MAP4K4, MAPK3, MAPK8, MARK4, MCF2, MCF2L, MCF2L2, MDM4, MED31, MEOX2, MEPCE, METAP2, MICAL1, MICAL2, MICALL1, MINK1, MIP, MLPH, MPRIP, MRAS, MSN, MTNR1A, MTOR, MUC12, MYC, MYD88, MYO5A, MYO5B, MYO6, MYRIP, NAV2, NCF1, NCF2, NCK1, NCK2, NCKAP1, NCKIPSD, NDEL1, NEK2, NET1, NF1, NFKBIA, NFKBIB, NGEF, NKIRAS1, NKIRAS2, NME1, NME2, NMT1, NOS1, NOS1AP, NOS2, NOXA1, NPM1, NQO2, NRAS, NRBP1, NTRK1, NXF1, OCLN, OCRL, OPHN1, OPRM1, OPTN, OTUB1, PAK1, PAK2, PAK3, PAK4, PAK5, PAK6, PALS1, PARD3, PARD6A, PARD6B, PARD6G, PDE6D, PDGFB, PDLIM7, PFN1, PGGT1B, PHGDH, PICK1, PIGR, PIK3CA, PIK3CD, PIK3CG, PIK3R1, PIN1, PIP4K2A, PIP5K1A, PIP5K1C, PITPNM1, PITPNM2, PITX2, PKIG, PKN1, PKN2, PLAAT4, PLAU, PLCB2, PLCD1, PLCE1, PLCG1, PLCG2, PLD1, PLD2, PLEKHA8, PLEKHG2, PLEKHM2, PLIN2, PLIN3, PLXNA1, PLXNB1, PLXNB2, PMM1, PPIG, PPP1R12A, PPP2CA, PPP2CB, PPP2R1A, PPP2R1B, PPP2R2B, PPP2R2C, PPP2R5D, PRAF2, PRKACA, PRKAR2A, PRKCA, PRKCB, PRKCD, PRKCG, PRKCI, PRKCZ, PSEN1, PSEN2, PSMA7, PTK2, PTK2B, PTPN1, PTPN2, PXN, RAB10, RAB11A, RAB11B, RAB11FIP1, RAB11FIP2, RAB11FIP3, RAB11FIP4, RAB11FIP5, RAB13, RAB14, RAB15, RAB17, RAB18, RAB19, RAB1A, RAB1B, RAB20, RAB21, RAB22A, RAB24, RAB25, RAB26, RAB27A, RAB27B, RAB2A, RAB32, RAB33A, RAB34, RAB35, RAB37, RAB3A, RAB3B, RAB3C, RAB3D, RAB3IL1, RAB3IP, RAB4A, RAB4B, RAB5A, RAB5B, RAB5C, RAB6A, RAB6B, RAB7A, RAB8A, RAB8B, RAB9A, RAB9B, RABAC1, RABEP1, RABEPK, RABGAP1, RABGEF1, RABGGTA, RABGGTB, RABIF, RAC1, RAC2, RAC3, RACGAP1, RAF1, RALA, RALB, RALBP1, RALGDS, RALGPS1, RANBP10, RANBP2, RANBP3, RANGAP1, RAP1A, RAP1B, RAP1GAP, RAP1GDS1, RAP2A, RAP2B, RAPGEF1, RAPGEF2, RAPGEF3, RAPGEF4, RAPGEF5, RAPGEF6, RASA1, RASA3, RASD1, RASGRF1, RASGRP1, RASGRP2, RASGRP4, RASIP1, RASSF1, RASSF2, RASSF3, RASSF5, RBSN, RCC2, REM1, REPS1, REPS2, RGL1, RGL2, RGL4, RGS12, RGS14, RHEB, RHOA, RHOB, RHOBTB1, RHOBTB2, RHOBTB3, RHOC, RHOD, RHOH, RHOJ, RHOQ, RHOT2, RHOU, RHPN1, RHPN2, RILP, RIMS1, RIMS2, RIN1, RIN2, RIN3, RIPK4, RIT2, RND1, RND2, RND3, RNF115, RNF139, ROCK1, ROCK2, RP1L1, RP2, RPH3A, RPH3AL, RPS6KB1, RPTOR, RRAD, RRAS, RRAS2, RTKN, RTN4, RUFY1, RUNDC3A, RUSC2, RUVBL2, S100A9, SCOC, SDCBP, SEC13, SEC61B, SERTAD1, SET, SFPQ, SH2D1A, SH3BP1, SH3D19, SH3RF1, SH3RF3, SHOC2, SLC2A4, SMAD2, SMARCA4, SMURF1, SMURF2, SNRPE, SOD2, SOS1, SOS2, SPAG8, SPAG9, SPRED2, SRC, SRGAP1, STAT1, STAT3, STAU1, STX1A, STX4, SYNE1, SYNJ2, SYTL1, SYTL2, SYTL3, SYTL4, SYTL5, TBC1D3F, TBC1D3G, TBCD, TBXA2R, TEC, TES, TFRC, TGM2, TIAM1, TJP1, TLR2, TLR9, TM9SF2, TM9SF4, TMED10, TMED2, TMF1, TNF, TNFAIP1, TNFRSF10B, TNFRSF10C, TNFRSF12A, TNFRSF1A, TNIK, TNK2, TNPO1, TP73, TPM2, TRAF3, TRIM23, TRIO, TRIP10, TRIP13, TRPC1, TSC2, TTC1, TUBA1A, TUBA4A, TUBB, TUBB2A, TUBG1, UBB, UBC, UBXN11, UNC119, UNC13D, USO1, USP6NL, VAV1, VAV2, VAV3, VIM, VPS13C, VPS45, VPS4A, VRK1, VRK2, VRK3, WAS, WASF1, WASF2, WASL, WDR44, XPO4, XPO6, XPO7, XPOT, YBX3, YWHAB, YWHAE, YWHAH, YWHAQ, YWHAZ, ZBTB12, ZHX2, ZNF212, ZNF709

Column: pone.0044882.s002.docx-0-Table_S1_Literature_validation
Caption: are supported by a single detection method and 89% are supported by multiple methods (**Table S1**)  Literature validation. (DOCX)  Click here for additional data file
Genes (297): ABI2, ABL1, ABL2, ACTA1, ACTB, AFDN, AGER, AGTR1, AKAP13, AKT1, ANKFY1, APPL1, AR, ARAF, ARF1, ARFGAP1, ARHGAP1, ARHGAP10, ARHGAP15, ARHGAP17, ARHGAP21, ARHGAP26, ARHGAP27, ARHGAP31, ARHGAP32, ARHGAP33, ARHGAP35, ARHGAP44, ARHGAP5, ARHGAP8, ARHGDIA, ARHGDIB, ARHGDIG, ARHGEF1, ARHGEF11, ARHGEF12, ARHGEF18, ARHGEF19, ARHGEF2, ARHGEF25, ARHGEF28, ARHGEF3, ARHGEF4, ARHGEF5, ARHGEF7, ARL2BP, ASAP2, BAIAP2, BCL2, BCR, BID, BRAF, BRAP, CAV1, CDC25C, CDC42BPG, CDKN1B, CFAP36, CHM, CHML, CHN1, CHN2, CHRM3, CIT, CLIP1, CNKSR1, CNTNAP1, CRMP1, CYBA, CYBB, CYFIP1, CYTH1, DAAM1, DEF6, DGKQ, DGKZ, DIAPH1, DMPK, DOCK1, DOCK7, DOCK8, DPYSL2, DVL2, EEA1, EIF2AK2, ELMO1, EP300, ERBIN, EZR, FHOD1, FLNA, FMNL1, FRK, FYN, GDI2, GMIP, GNA12, GOSR2, GPSM2, GRB2, HACD3, HGF, HPS4, HRAS, HSPA1A, ICMT, IFNGR1, IL1RAP, IL3, INSR, IPO11, ITGB1, ITPR1, ITSN1, KALRN, KCNA2, KPNA4, KPNA6, KPNB1, KTN1, LATS1, LGALS1, MACROH2A1, MAGI1, MAP3K10, MAP3K11, MAP3K4, MAPK8, MCF2, MCF2L, MDM4, METAP2, MIP, MPRIP, MSN, MTNR1A, MYD88, NCF1, NCF2, NCK1, NCKAP1, NCKIPSD, NEK9, NET1, NF1, NGEF, NME1, NOS2, NOXA1, NPM1, NR3C1, NUP153, NUP50, NUTF2, NXF1, NXT1, OCRL, OPHN1, OPRM1, OTUB1, PAK1, PAK2, PAK3, PARD6A, PDE6D, PDGFB, PIK3CA, PIK3CD, PIK3CG, PIP5K1A, PITPNM1, PKN1, PKN2, PLAAT4, PLAU, PLCB2, PLCE1, PLCG1, PLD1, PLD2, PLEKHA8, PLIN2, PLXNB1, PPP1R12A, PPP2R2B, PRKACA, PRKCA, PRKCD, PRKCI, PRKCZ, PTK2, PTMA, RAB35, RAB37, RAB4A, RAB5A, RAB5C, RABAC1, RABGGTB, RAC1, RAF1, RALA, RALGDS, RAN, RANBP1, RANBP10, RANBP2, RANBP3, RANBP9, RANGAP1, RANGRF, RAP1GDS1, RAPGEF1, RASA1, RASGRF1, RASGRP1, RASGRP4, RASIP1, RASSF1, RASSF2, RASSF3, RASSF5, RCC1, RCC2, RGL1, RGL2, RGL4, RGPD5, RGS12, RHOA, RHOD, RHOH, RIN1, RIPK4, RIT2, ROCK1, ROCK2, RPL7, RPS6KB1, RPTOR, RTKN, SDCBP, SET, SFPQ, SH3BP1, SHOC2, SIN3A, SMAD2, SMARCA2, SMARCB1, SMURF2, SNRPE, SNUPN, SOS1, SOS2, SPAG8, SPRED2, SRC, SRGAP1, SSRP1, STAT1, STAT3, STAU1, STX4, SYNJ2, TBC1D3F, TEC, TGM2, TIAM1, TLR2, TLR9, TM9SF4, TMED10, TMED2, TNF, TNFRSF12A, TNPO1, TNPO2, TP73, TRIO, TRPC1, TSC2, TTC1, TUBA4A, USP6NL, VAV1, VAV2, VAV3, WAS, WASF1, XPO1, XPO4, XPO5, XPO6, XPO7, XPOT, ZBTB12
